Paper: PMC5031383
Source: Rummagene, which extracts columns of genes from supplementary tables. Genes are given as human symbols even where the study used another organism, and not in the table's order.

Column: jer-12-4-255.nxml--Classification
Caption: 10 in mitochondria plays a role in protein folding supplied by adenosine triphosphate (ATP) (**Table 1**)  The location and role of HSP familiesHSP10HSPb12HSP40HSP47HSP60HSP70HSP75GRP78HSP90HSP100HSP110
Genes (6): HSPA1A HSPA5 HSPD1 HSPE1 SERPINH1 TRAP1
